Paper: PMC7848454
Gene lists read by software from the paper's tables and supplementary files (Rummagene). Names were converted to human gene symbols, whatever the organism studied; row order is not kept.

Column: OR-27-889.nxml--Name
Caption: s. Primers were synthesized by Invitrogen China (Shanghai), and their sequences are listed in **Table 1**  Sequences of PrimersGAPDHForwardReversePDCD4TIMP3MMP2MMP9PTEN
Genes (6): MMP9, TIMP3, PTEN, PDCD4, MMP2, GAPDH
